Gene lists read by software from the paper's tables and supplementary files (Rummagene). Names were converted to human gene symbols, whatever the organism studied; row order is not kept.

Genes (7): C4A, C5, CS, C2, CFTR, CTSG, C3
Column: materials-17-00251.nxml--Number
Caption: total volume of the slurry. The specific calculations for various groups are detailed in **Table 2**  Mix proportion (kg/m3)C1C2C3C4C5CFCGCSCDS

Paper: PMC10779460
